Paper: PMC11651780
Source: Rummagene, which extracts columns of genes from supplementary tables. Genes are given as human symbols even where the study used another organism, and not in the table's order.

Column: tcr-13-11-6105.nxml-Table_2-Gene
Genes (15): IDH1 KIT NRAS TET2 WT1 U2AF1 DNMT3A KRAS RUNX1 FLT3 IDH2 CEBPA TP53 NPM1 PTPN11
